Paper: PMC7567724
Gene lists read by software from the paper's tables and supplementary files (Rummagene). Names were converted to human gene symbols, whatever the organism studied; row order is not kept.

Column: 10875_2020_834_MOESM1_ESM.xlsx-Sheet1-Gene
Caption: 42 genes, July 2019. The remaining variants are listed in the Supplementary material Tables **E1**  (XLSX 14 kb)
Genes (27): ABCB9 ABCC2 ABLIM1 ASB15 BCL2L15 BCLAF1 CALHM1 CARD9 CDHR4 CNTLN CPA4 DGKA FAM47E IL17RC IL3 LCT MAP3K15 OR51T1 PDCD2L PMM2 POLQ PTPN22 TIGD7 TTC33 WDR97 ZNF195 ZNF729

Column: 10875_2020_834_MOESM3_ESM.xlsx-Taul1-Gene
Caption: exome sequencing data of patients 1 and 7 (Supplementary material Tables E1, E2, and **E3**)  (XLSX 15 kb)
Genes (23): AP4E1 ARPC1B BLK CARD9 CARMIL2 CASP8 CFHR3 CFHR5 DOCK2 IL12RB2 IL17RC KMT2A KMT2D LCP1 LYST MSH2 MSH6 NFAT5 PMS2 PRKD1 PTEN SAMD9 TAOK2
